Paper: PMC5724891
Gene lists read by software from the paper's tables and supplementary files (Rummagene). Names were converted to human gene symbols, whatever the organism studied; row order is not kept.

Column: pone.0188997.s001.docx-0-Upstream_regulator1
Caption: (p < 0.001) were identified as associated with heifer fertility and are available in **S1**  Upstream regulators of positional candidates and leading edge genes associated with heifer fertility.(DOCX)  Click here for additional data file
Genes (391): A4GALT, ABCA1, ABCG1, ACOD1, ACVRL1, ADCYAP1, ADM, ADNP, AGER, AGT, AHR, AKT1, AKT2, ALOX15, ANXA7, APC, APH1A, APLP2, APOA1, APOE, APP, ARHGEF2, ARRB2, ATF3, B2M, B3GNT2, BAX, BBS12, BCL2, BCL6, BMP2, BMP4, BMP7, BRCA1, BRD2, BST2, C1QTNF1, CAMK4, CASP1, CASP10, CCL2, CCL3L3, CCN1, CCN5, CCR2, CD163, CD300LD, CD36, CD3E, CD48, CD80, CDC42, CDH1, CDH13, CDK2AP1, CEBPB, CFH, CHD7, CHUK, CLU, CMKLR1, CNR1, COL18A1, CRP, CSF3, CSK, CTDNEP1, CTNNB1, CTSB, CX3CL1, CXCL12, CYBB, CYP11B2, CYP19A1, DACT3, DCN, DGCR8, DHCR24, DHCR7, DHH, DHX15, DHX9, DKK1, DLG1, DLL4, DSG1, DSP, DUSP10, EBF1, EDN1, EGF, EHF, ENPP2, EP300, EPAS1, EPHB4, EPHX2, EPO, ERBB2, ERBB4, EREG, ERG, ESR1, EZH1, EZH2, F2, F2R, F3, FAS, FCER1A, FGA, FGF2, FGFR2, FOS, FOXM1, FOXP1, FOXP3, FZD8, GAB2, GALNS, GATA3, GATA4, GATA6, GCA, GDNF, GFI1, GH1, GHR, GIP, GLI1, GLI2, GLI3, GMNN, GREM1, GRN, GSK3B, HAVCR1, HDAC1, HDAC4, HDAC5, HGF, HIF1A, HLA-C, HMGA1, HNRNPA1, HOXA10, HRAS, HS6ST2, HSD11B1, HSPD1, HTT, IDH1, IFIT2, IFNG, IGF1, IGF1R, IGFBP3, IHH, IKBKB, IKBKG, IL10, IL10RA, IL13, IL15, IL17RA, IL17RB, IL18, IL18R1, IL1A, IL1B, IL1RAP, IL1RAPL1, IL2, IL25, IL32, IL33, IL4R, IL6, ILK, INHA, INS, IRF4, IRS1, ITGA1, ITGA6, ITGAL, ITGB2, ITGB4, ITIH1, JAG1, JUN, JUP, KITLG, KLF2, KLF4, KLK8, KRAS, LDLR, LEF1, LEP, LEPR, LGALS3, LGR4, LILRB2, LIPE, LPIN1, LRP6, LRPAP1, LTF, LYN, MAP2K4, MAP3K7, MAPK1, MAPK10, MAPK13, MAPK14, MAPK7, MAPK8, MAPK8IP1, MAPK8IP3, MAPK9, MAPKAPK2, MAPT, MBD3, MEF2C, MEOX1, MEP1B, MGLL, MKNK1, MMP14, MMP9, MSTN, MSX2, MTOR, MUC2, MYB, MYOCD, MYOD1, MZF1, NAMPT, NFATC2, NFATC3, NFATC4, NFE2L2, NFKB1, NFKBIA, NGF, NLRC3, NOS1, NOS2, NOTCH1, NOTCH2, NOTCH3, NR3C1, NR3C2, NR4A1, NRL, NTN1, NTRK2, OGA, ORM1, OSM, PAWR, PDE3B, PELI2, PFKFB3, PGF, PGR, PHLPP2, PIK3R1, PITX2, PLA2G10, PLA2G4A, PLG, PLP1, PML, PON1, POU5F1, PPARG, PPP1CC, PPP3CA, PRKAA1, PRKAA2, PRKACA, PRKCA, PRKCB, PRKCQ, PRL, PRMT2, PRNP, PSEN1, PSEN2, PSENEN, PSMD10, PTCH2, PTCHD4, PTEN, PTGS2, PTPN12, RAB10, RAC1, RAF1, RALBP1, RB1, RCAN1, REL, RELA, RELN, RET, RGS19, RNF122, ROR2, RPS7, RSPO3, RTN4, RXRA, SATB1, SCARB2, SCIN, SELENOS, SERPINB5, SERPINC1, SERPING1, SFRP1, SGMS1, SHH, SIGLEC1, SIRT1, SIRT6, SLC30A3, SLC40A1, SMAD3, SMAD4, SMARCA4, SMO, SMPD1, SNCA, SNRNP70, SNX27, SOX2, SOX9, SP1, SPHK1, SPHK2, SPINT1, SPON2, SPRY1, SRC, SREBF1, SRF, STAT3, STAT5A, STK38, SUFU, SYK, TAC1, TAF4, TCF3, TCF7, TGFB1, TGFBR2, THRA, THRB, TIMP3, TNC, TNF, TNFRSF6B, TNFSF10, TNFSF12, TNFSF4, TNIP3, TP53, TP63, TP73, TRB, TREM1, TRIM38, UCN, UCP2, UNC5B, UNG, USP7, VCAN, VEGFA, WNT1, WNT2, WNT3A, WT1, YY1, ZEB2, ZFP64
